Paper: PMC12711380 (part 3 of 7)
Source: Rummagene, which extracts columns of genes from supplementary tables. Genes are given as human symbols even where the study used another organism, and not in the table's order.

Column: CTM2-15-e70541-s008.xlsx-EEC_AMA_vs_CTR_diff_Up_Gene-GeneName
Genes (135): ABCG1 ACTG1 ADAMTS9 ADGRB3 AKAP13 ANXA1 APCDD1 APLP2 APOD APOE AUTS2 BTG1 C11orf96 C1R C1S CACNB2 CALD1 CALR CALU CCN3 CD59 CD81 CFD CHRDL1 CLIC4 COL15A1 COL1A1 COL1A2 COL3A1 COL4A1 COL4A2 COL6A1 COL6A2 COL6A3 CRISPLD2 CUX1 CXCL12 DCN DDX5 DNAJA1 EBF1 EEF2 EGR1 EMILIN2 FBLN1 FBLN2 FGF10 FN1 FOXO1 FSTL1 GPC6 HNRNPA1 IGFBP2 IGFBP4 IGFBP5 IGFBP6 IL15 INPP4B ITGB1 JAZF1 JUN KRT19 LGALS1 LRRC75A MARCKS MCC MMP26 MT-ATP8 MT-CO1 MT-CO3 MT-ND5 MYL9 NACA NLGN1 OBP2A PABPC1 PAK3 PBX1 PCOLCE PDE8B PDLIM1 PLCL1 PLPP1 PRKG1 PRSS23 PTGDS PTMS PTN PXDN RACK1 RAMP1 RBMS1 REV3L RND3 RORA RORB RPL10A RPL12 RPL13A RPL18A RPL3 RPL4 RPL5 RPL6 RPS2 RPS9 S100A4 S100A6 SCGB1D2 SCGB1D4 SDK1 SEMA5A SFRP2 SH3BGRL3 SH3PXD2B SPARC SPARCL1 SPON2 SULF2 SYN3 TGM2 THSD4 TIMP1 TIMP3 TMEM45A TMSB4X TPM2 TPM4 TPST1 TRPC4 ULK4 VCAN VGLL3 VIM ZEB1

Column: CTM2-15-e70541-s008.xlsx-Macr_AMA_vs_CTR_diff_Down_Gene-GeneName
Genes (1285): ABCB7 ABCC3 ABHD10 ABHD18 ABHD2 ABI3 ABI3BP ABLIM3 ABRACL ACP5 ACSL1 ACVR2A ADAM28 ADAMTS14 ADAR ADGRE5 ADGRG6 ADHFE1 ADIRF ADORA3 ADPRH AFF1 AFG2A AGA AGAP5 AGL AGPAT4 AHR AIDA AIM2 AK5 AKAP6 AKAP7 AKR1B1 ALCAM ALDH5A1 ALG6 ALOX5 AMY2B ANG ANKH ANKRD37 ANKRD44 ANKRD9 ANKZF1 ANOS1 ANPEP AOAH AP1S2 AP1S3 APAF1 APOA1 APOBR APOC3 APOL3 ARAP2 AREG ARFGEF3 ARG1 ARHGAP15 ARHGAP22 ARHGAP25 ARHGAP26 ARHGAP9 ARHGEF3 ARHGEF6 ARID3B ARL13B ARL15 ARL4A ARL4C ARL5A ARL5B ARRDC1 ARRDC2 ARRDC3 ARRDC4 ASAH1 ASCL2 ASPN ATF3 ATF6 ATG4C ATG9B ATP10A ATP1B3 ATP2B1 ATP2C1 ATP6AP1 ATP6V0C ATP6V0D2 ATP6V1A ATP6V1F ATP6V1G1 ATP8A1 ATRNL1 ATXN1 AZI2 B2M B3GNT8 B4GALNT3 B4GALT1 BAMBI BCAS2 BCAS3 BCL3 BCO2 BGLAP BHLHE40 BIRC3 BLTP1 BLVRA BMAL2 BMF BMP2K BOLA3 BORCS5 BORCS7 BRAF BST1 BST2 BTAF1 BTBD8 BTG2 BTN2A2 C11orf86 C1GALT1 C1QB C1QTNF6 C2CD5 C3 C5orf58 C9orf72 CA2 CACNA2D3 CACNA2D4 CADM1 CALCOCO1 CALHM6 CAMK1D CAMK2D CAMP CAPG CAPS2 CASK CASP1 CASS4 CAST CCDC125 CCDC138 CCDC73 CCL2 CCL21 CCL23 CCL3 CCL4 CCL8 CCND3 CCNH CCRL2 CCSER1 CD109 CD2 CD22 CD247 CD2AP CD300LF CD302 CD33 CD37 CD3E CD47 CD48 CD52 CD58 CD69 CD7 CD74 CD83 CD84 CD86 CD96 CDA CDC42SE2 CDK1 CDK14 CDKN1C CDKN2AIP CEBPD CELF2 CEMIP2 CEP128 CEP350 CFAP161 CFH CHCHD10 CHMP1B CHN2 CHST11 CIAO2A CIITA CIMAP1B CISH CITED2 CKB CLASP2 CLDN20 CLDN4 CLEC12A CLEC1A CLEC2D CLEC4A CLEC4E CLEC7A CLIP4 CLMN CLNK CLU CLYBL CMC1 CMPK2 CMTM6 CNOT10 CNST CNTLN CNTRL COG5 COL14A1 COL23A1 COL27A1 COMMD10 COMTD1 COQ8A CPA1 CPA6 CPB1 CPEB3 CPM CPNE3 CPVL CR1L CRACDL CRB2 CREB1 CREBL2 CREG2 CREM CRMP1 CRTAM CRY2 CRYBG1 CRYGN CRYL1 CSE1L CSF3R CSGALNACT1 CSMD2 CSPG4 CST2 CST3 CSTA CTNNB1 CTNNBIP1 CTSC CTSH CTSK CTSW CTSZ CTTNBP2NL CWC22 CXCL10 CXCL2 CXCL3 CXCR3 CXCR4 CYB5R4 CYP3A5 CYP4V2 CYRIA CYSLTR1 CYTIP DAPK1 DAPP1 DBNDD2 DBP DCK DCSTAMP DDHD1 DDX18 DDX43 DDX60 DDX60L DENND1B DEPP1 DHCR24 DHCR7 DHRS1 DIRAS2 DISP1 DLEU7 DMXL2 DNAJA4 DNAJB1 DNAJB6 DNASE2 DOCK4 DOCK5 DOCK8 DOCK9 DOK1 DOP1B DPF3 DPP4 DPYD DSC2 DSE DTWD2 DTX2 DTX3L DUSP1 DUSP18 DYSF E4F1 ECHDC3 ECM1 EDEM1 EEIG2 EFEMP1 EFR3A EGR2 EIF2AK2 EIF4EBP1 ELAPOR2 ELF1 ELF2 ELL2 ELMO1 ELOVL5 EML1 ENHO ENOX2 EOGT EOLA1 EOLA2 EOMES EPB41L3 EPHB2 EPS15 EPSTI1 EPYC ESYT2 ESYT3 ETNK1 ETV6 EVI2B EXOC6 F11R F5 FAH FAM110A FAM110B FAM135A FAM174A FAM177A1 FAM20A FAM217B FAM221A FAM241A FBN2 FBXL17 FBXO33 FBXO6 FBXW4 FCAR FCGR2B FDFT1 FFAR4 FGD4 FHIT FIRRM FJX1 FKBP1B FKBP5 FLI1 FLOT1 FMNL1 FMNL2 FNBP1L FOS FOSB FOSL2 FOXK2 FOXP1 FRRS1 FST FTH1 FUT8 FXYD5 FXYD6 FYB1 FZD1 FZD7 GABRB2 GADD45B GAL GALNT2 GALNT6 GALR1 GAMT GAPT GARIN4 GATA3 GATAD1 GBP4 GBP5 GCA GCHFR GIMAP1 GIMAP2 GIMAP4 GIMAP5 GIMAP7 GIMAP8 GIT2 GK GLA GMPR GNA13 GNB4 GNGT2 GNPTAB GOLIM4 GP6 GPD2 GPR132 GPR155 GPR174 GPR180 GPR183 GPR65 GPRIN3 GPSM3 GRAMD1B GRK3 GZMB GZMH H1-2 H2AC6 H2BC11 H2BC21 H2BC5 H4C8 HACD4 HACE1 HAGHL HCAR2 HCAR3 HCLS1 HDHD3 HDHD5 HDX HELZ2 HERC3 HERC5 HERC6 HES4 HESX1 HGF HHEX HIF1A HINT3 HLA-A HLA-DPA1 HLA-DQA1 HLA-DQB2 HMOX1 HNMT HNRNPU HOMER2 HPS5 HSD11B1 HSD17B11 HSD17B14 HSP90AA1 HSPA1A HSPA1B HSPB7 HSPBAP1 HSPD1 HSPH1 HTRA3 ICA1 ICAM1 ICOSLG ID3 IDO2 IDS IER2 IER3 IFI27 IFI30 IFI35 IFI44 IFI44L IFI6 IFIH1 IFIT1 IFIT2 IFIT3 IFITM10 IGFBP1 IGFBP3 IGFBPL1 IKZF1 IKZF2 IL10 IL13RA1 IL18 IL1A IL1B IL1R2 IL1RAP IL1RN IL20RB IL21R IL2RB IL33R IL7 IMMP2L IMPA1 INPP5D INSIG1 INTS1 INTS12 INTS7 IPCEF1 IQGAP2 IQSEC2 IRAK3 IRF7 IRF9 ISG15 ISG20 ISG20L2 ITGA2 ITGA4 ITGAD ITGB3 ITIH4 ITK ITM2A ITSN2 JAML JDP2 JHY JOSD1 JUN JUNB KANK3 KAT2B KCNAB1 KCND2 KCNE1 KCNE3 KCNJ2 KCNMA1 KCNMB1 KCNQ5 KCTD9 KHDRBS2 KIAA1549 KIAA1958 KIF16B KIR2DL4 KLF10 KLF2 KLF4 KLF6 KLF7 KLHDC3 KLHL2 KLHL5 KLRB1 KLRC1 KLRC2 KLRC3 KLRC4 KLRD1 KLRF1 KLRF2 KLRK1 KMO KRT23 KRT81 KRT86 KYNU L3MBTL4 LACC1 LAT LAYN LCLAT1 LCP2 LDLRAD4 LEF1 LEKR1 LEPR LGALS9 LGALSL LGMN LGR4 LILRA2 LIMD2 LIMK2 LITAF LMNA LPCAT2 LRCH1 LRCH4 LRMDA LRRC15 LRRC37B LRRC39 LRRC8C LRRFIP1 LRRK2 LST1 LTA4H LUM LY6E LY96 LYN LYPD2 LYSMD2 MALT1 MAML3 MAN2A1 MANBA MAOA MAP2K6 MAP3K2 MAP4K3 MAP4K4 MAST4 MATK MBNL1 MBOAT1 MCRIP2 MCTP1 MDC1 MDFIC ME1 MEF2A MEF2C MEFV MEGF6 MEGF9 MEIKIN MELTF MEMO1 MERTK MEST METTL21A METTL27 MFAP4 MFSD1 MFSD8 MGAT4A MIS18BP1 MITF MIX23 MLKL MMP11 MMP9 MNDA MOSPD1 MOSPD2 MOV10 MPZL3 MS4A14 MS4A4E MS4A6E MS4A7 MSR1 MTFP1 MVB12B MX1 MX2 MXD1 MYO1B MYO1D MYO5A MZB1 N4BP1 N4BP2L1 NADK NAF1 NAMPT NARS2 NBN NBPF1 NBPF10 NBPF14 NCALD NCAM1 NCEH1 NCF1 NCK1 NCOA2 NDRG4 NEB NECAP1 NEK1 NEURL3 NFASC NFE2L2 NFKB1 NFKBID NFKBIE NGLY1 NHSL1 NID2 NINJ1 NIPA1 NIPAL3 NKD1 NKG7 NME8 NMI NOD2 NOS1AP NOTCH2NLA NOTCH2NLC NR3C2 NR4A1 NR4A2 NR4A3 NRG2 NRXN1 NSUN4 NSUN7 NT5C3A NT5DC1 NUDT16 NUDT18 NUDT2 NUP58 NYAP2 OAS1 OAS2 OAS3 OASL OCIAD2 OCSTAMP OGN OLR1 OMA1 OPA1 OPHN1 ORAI1 OSBPL3 OSM OXCT1 OXR1 OXSR1 P2RY8 PABIR2 PABIR3 PADI2 PAG1 PAK1 PAPSS2 PARP10 PARP11 PARP12 PARP14 PARP9 PATJ PBX3 PCBD1 PCDH20 PCED1B PCNX4 PCTP PDE3B PDE4B PDE7A PDGFC PDGFD PDK3 PDLIM5 PDZK1IP1 PER1 PER3 PHETA1 PIK3C2A PIK3CB PIK3IP1 PIM3 PIWIL4 PKIA PKN2 PKN3 PKP4 PLA2G4A PLA2G4C PLAU PLAUR PLEK PLEKHH1 PLEKHM3 PLIN1 PLSCR1 PLXDC2 PLXNC1 PMAIP1 PML PNRC1 PODNL1 POFUT3 POLE4 POLR2J POLR2J3 POLR3K PPARGC1B PPFIBP1 PPIF PPP1R15A PPP1R15B PPP1R16B PPP1R21 PPP2R2B PPP3CA PPP4R3A PRCD PRCP PRDM1 PRELID2 PRF1 PRIM1 PRKAG2 PRKAR2B PRKCH PRKX PRL PRMT9 PRR15 PRRG4 PRXL2A PSAP PSTPIP1 PSTPIP2 PTGER4 PTGS1 PTGS2 PTK2B PTPN1 PTPN22 PTPRC PTPRK PURB PWWP2B PYCARD RAB11FIP1 RAB20 RAB31 RAB38 RABGAP1L RABL2A RABL2B RAC2 RAD51AP1 RAD51C RAI2 RALA RALGAPA1 RALGDS RALGPS2 RANBP2 RANBP9 RASA1 RASA2 RASA4 RASGEF1B RASGRP2 RASSF7 RBBP8 RBFOX1 RBKS RBP1 RBP4 RCAN3 RCSD1 RELCH REN REX1BD RFX8 RGCC RGL1 RGPD8 RGS1 RGS10 RGS12 RGS13 RGS14 RGS2 RHCE RHOA RHOB RHOF RHOH RHOT1 RILP RILPL2 RIMKLB RIOX2 RIPK2 RNASE2 RNASE4 RNASE6 RNASEK RNF125 RNF13 RNF144B RNF213 RNLS RP9 RPL36AL RPP38 RRP12 RRP8 RSAD2 RSPH3 RTN1 RUFY4 RUNX3 S100A10 SAMD9 SAMD9L SAMSN1 SAP30 SAT1 SBF2 SC5D SCAPER SCD5 SCIN SCLT1 SCML4 SCN11A SCO2 SCUBE1 SDC1 SDS SEC11C SECTM1 SELL SEMA3A SEMA3B SEMA3C SEMA3E SEMA4A SEMA4D SEMA6B SERGEF SERINC5 SERPINA3 SERPINB2 SERPINB9 SESTD1 SFMBT1 SFT2D1 SGF29 SGK1 SGK3 SGMS1 SGPL1 SGPP1 SH2D1B SH2D4A SH3BGRL SH3GL2 SHFL SHISAL2A SHTN1 SIAH2 SIDT1 SIGLEC1 SIGLEC10 SIGLEC15 SIGLEC5 SIGLEC7 SIGLEC8 SIK2 SIPA1L1 SKAP1 SKAP2 SKI SKIL SLA SLAMF8 SLC11A1 SLC12A5 SLC15A2 SLC16A10 SLC16A6 SLC1A1 SLC1A2 SLC1A3 SLC22A15 SLC25A43 SLC2A12 SLC35D1 SLC37A4 SLC38A1 SLC38A9 SLC39A4 SLC44A1 SLC45A3 SLC49A4 SLC4A7 SLC5A3 SLC61A1 SLC9A7 SLC9B2 SLFN13 SLMAP SMAP2 SMCHD1 SMCO3 SMIM29 SMS SMYD2 SNAP23 SNCA SNRNP25 SNTB1 SNX20 SOCS6 SORL1 SOWAHC SP100 SP110 SP6 SPATA6 SPATA9 SPATC1 SPATS2L SPDYA SPDYE2 SPHK1 SPI1 SPIDR SPINK2 SPINT1 SPN SPNS2 SPOPL SPTLC3 SQLE SQOR SQSTM1 SRA1 SRBD1 SREBF2 SRGAP1 SRGAP2B SRGAP2C SRGN SSH2 ST18 ST6GALNAC3 ST7 ST8SIA4 STAP1 STARD3NL STARD4 STAT1 STAT2 STAT4 STIM2 STK38L STRADB STRIP2 STX11 STX7 SUCNR1 SUMF1 SUPT3H SUPT4H1 SYAP1 SYNDIG1 SYNGR2 SYPL1 SYT17 SYTL3 TAF1B TAMALIN TANC2 TANGO2 TANK TAOK3 TAPT1 TARS3 TASL TBC1D10C TBC1D30 TBC1D4 TBC1D5 TBKBP1 TBXAS1 TCF12 TCHH TCIRG1 TCN2 TDRD3 TDRD7 TEC TENM4 TESC TET2 TFPT TGFB2 TGFBR1 THEMIS THEMIS2 THOP1 THRB THY1 TIAM1 TIPARP TK2 TKT TLCD2 TLN2 TLR2 TLR3 TLR5 TLR6 TLR7 TLR8 TM4SF1 TM4SF19 TM7SF2 TM7SF3 TMCC1 TMEM102 TMEM123 TMEM144 TMEM154 TMEM163 TMEM170B TMEM184C TMEM191B TMEM229B TMEM255B TMEM268 TMEM41A TMEM52B TMEM62 TMEM65 TMEM69 TMEM88 TMEM97 TMEM98 TMIGD2 TMIGD3 TMTC4 TMX4 TNFAIP3 TNFRSF18 TNFRSF6B TNFSF10 TNFSF12 TNFSF13B TNFSF18 TNFSF8 TNFSF9 TNNI2 TNNT1 TOR3A TOX TPD52 TPGS2 TPK1 TPRA1 TRA2B TRAF3IP3 TREM1 TREML1 TRIM14 TRIM21 TRIM22 TRIM34 TRIM58 TRPM2 TRPM3 TRPS1 TSC22D2 TSC22D3 TSPAN32 TSPO TSTD1 TTYH2 TUBA3E TXLNB TXNIP TYROBP U2AF1 U2AF1L4 UAP1L1 UBA6 UBE2W UBE4A UBXN2B UQCC2 USB1 USP12 USP18 USP24 USP25 USP36 USP37 USP6NL UTRN UTS2 UVRAG VAMP8 VEGFA VPS37B VPS41 VPS50 VPS8 VRK2 VTN VWA8 WAS WASHC1 WBP1L WDR45B WDR7 WNT4 WNT6 WWC1 XAF1 XCL1 XCL2 XPR1 XRN1 YBEY YPEL3 YPEL5 YWHAH YWHAZ ZBP1 ZBTB10 ZC3H12C ZC3HAV1 ZDHHC12 ZDHHC2 ZDHHC21 ZEB2 ZFP36 ZFP36L1 ZFP36L2 ZMAT1 ZNF124 ZNF141 ZNF175 ZNF184 ZNF224 ZNF266 ZNF277 ZNF331 ZNF33A ZNF33B ZNF354A ZNF566 ZNF571 ZNF628 ZNF683 ZNF714 ZNF782 ZNF804A ZNF891 ZNRF2

Column: CTM2-15-e70541-s008.xlsx-Macr_AMA_vs_CTR_diff_Up_Gene-GeneName
Genes (363): ABCB4 ACTG1 ADAMTS9 ADGRB3 ADGRD1 ADGRL3 AFF3 ALDH1A3 ANGPTL2 ANKDD1A ANKRD30A ANKRD36B ANXA2 ANXA5 AOX1 APBB2 APCDD1 APLP2 APOD ARF4 ARMH1 ARSI ATCAY AUNIP AUTS2 AVEN AZU1 BASP1 BCAS1 BTBD3 C11orf96 C19orf47 C1R C1S C1orf56 C9 CA8 CACNB2 CACNG7 CALD1 CALR CAMK2A CAPN11 CATSPERD CATSPERZ CCDC200 CCDC25 CCDC85C CCL4L2 CCN1 CCN3 CD14 CD28 CDC42BPG CETP CFD CGA CHDH CHIT1 CHODL CHRDL1 CNDP1 CNN3 COL15A1 COL1A1 COL1A2 COL3A1 COL4A2 COL5A2 COL6A1 COL6A2 COL6A3 CPLX1 CPNE9 CRIP1 CSH1 CSNK1A1 CXCL12 CYP4B1 DAB2 DAND5 DDX5 DHDH DLL3 DNAH2 DOK6 DSTN DTX4 DYNLL1 EBF1 EEF1B2 EEF1G EEF2 EFNA2 EGFL7 EIF4A1 EIF5 EMID1 EMILIN2 ENPEP ENPP2 ERBIN FBLN1 FBLN2 FBXL18 FBXL7 FBXO9 FCGBP FCGR3B FGF10 FGF7 FN1 FNDC3B FNDC7 FOXO1 FSTL1 GADD45A GALNT13 GAPDH GNB1 GNG4 GPBAR1 GPC6 GRAMD2A GRIK5 GUK1 H2AZ1 HBB HDDC2 HDLBP HHLA1 HILPDA HIPK4 HLA-DRB5 HNRNPA1 HORMAD2 HSPA5 HSPA6 HSPB1 ID4 IFITM2 IGFBP2 IGFBP4 IGFBP5 IGFBP6 IGFBP7 IL11 IL1R1 IL34 INTS6 IQCE ITGB1 ITM2C JAZF1 KALRN KCNQ3 KIAA0319 KIF21A KRT19 LAMA2 LAMA4 LAMB1 LDHA LGALS1 LGALS3 LIPA LMCD1 LMTK3 LPAR1 LRIG3 LRP1B LRRC23 LRRC75A LYVE1 MAGI1 MAGOHB MAOB MAP1LC3B MCC MEDAG MGAT4C MGP MIF MMP16 MMP2 MT-ATP8 MT-CO3 MYL6 MYLIP MYOZ3 NACA NAV2 NBL1 NDFIP2 NDP NFE2 NFE2L3 NIPAL2 NKAIN3 NLGN1 NMRK2 NNMT NOTUM NPAS3 NPHS1 NRIP3 NRP1 NRXN2 NUCLEOLIN NUP210L NXN NYAP1 OSR2 PACSIN2 PAK3 PAPPA PBX1 PCID2 PCOLCE PDE4C PDGFRB PDIA6 PDPK1 PDZRN3 PIK3R3 PLAC9 PLIN2 PLPPR3 PLTP PLXNA4 POSTN PPIB PPP1R10 PPP1R14B PPP1R36 PRG2 PRICKLE2 PRKCA PRKCG PRKG1 PROCR PRODH2 PRPS2 PRR19 PRRX1 PRSS23 PRX PTCH2 PTGDS PTN PTPN13 PXDN RAB44 RAB7B RACK1 RADIL RAMP1 RDH10 RDH12 RETN REV3L RHBDL2 RND3 RORA RPL10A RPL13A RPL18A RPL3 RPL4 RPL5 RPL6 RPL7A RPLP0 RPS18 RPS2 RPS26 RPS29 RPS4X RPS5 RPS7 RTN4 S100A16 S100A6 SCARA5 SCGB1D2 SCGB1D4 SCGB2A1 SDK1 SEC61B SELENOV SELENOW SEMA5A SEPTIN11 SEPTIN4 SEZ6L2 SFRP2 SFRP4 SH3BGRL3 SH3D19 SHBG SIRAL2 SLC12A2 SLC22A6 SLC25A18 SLC30A5 SLC35F1 SLC45A4 SLC5A10 SLC5A5 SLC8A2 SMIM41 SNX32 SPACDR SPARC SPARCL1 SPOCK1 SPON2 STAB1 SULF2 SUPT5H SYN1 TAF9 TCF7L2 TCTN3 TEX14 TEX15 TGFBR3 TGM2 THBS2 THSD4 TIMM50 TIMM8B TIMP1 TIMP3 TMC4 TMEM151B TMEM196 TMEM275 TMEM43 TMPRSS9 TNXB TPM2 TRIM72 TRIQK TRNAU1AP TRPC4 TSHZ2 TUBB3 TUBB4B TULP2 TWIST2 TXN UAP1 ULK4 VAT1 VCAN VIM ZBTB7C ZEB1 ZFYVE9 ZKSCAN3 ZNF503 ZNF844

Column: CTM2-15-e70541-s008.xlsx-dNK_AMA_vs_CTR_diff_Down_Gene-GeneName
Genes (1568): AAGAB ABCA3 ABCA5 ABCB10 ABHD13 ABHD18 ABHD2 ABHD4 ABI1 ABI3BP ABL1 ABLIM3 ACACA ACAP2 ACBD6 ACOT4 ACP5 ACSL5 ACTB ACTR6 ACYP1 ADAM10 ADAM22 ADAM28 ADAP1 ADAR ADCY7 ADCY9 ADIPOR2 ADK AFG2A AGA AGGF1 AGL AGO2 AGPAT4 AGPAT5 AGTPBP1 AHCYL2 AKAP7 AKNA ALG13 ALG6 ALMS1 ALS2 AMMECR1 AMPD3 ANGEL2 ANKAR ANKIB1 ANKMY1 ANKRD17 ANKRD27 ANKRD44 ANKS1A ANLN ANO10 ANTXR2 ANXA6 AP1S2 AP2B1 AP3B1 APBA2 APOA1 APOBR APOC1 APOC3 ARAP2 ARB2A AREG ARFIP1 ARHGAP11A ARHGAP11B ARHGAP15 ARHGAP17 ARHGAP18 ARHGAP26 ARHGAP33 ARHGDIB ARHGEF28 ARHGEF3 ARHGEF6 ARHGEF7 ARID1B ARID2 ARID3B ARK2C ARL15 ARL17A ARL6IP6 ARPC5L ARSB ASCC1 ASCC3 ASH1L ASPH ASPM ASPN ASXL2 ATAD2 ATAD2B ATF6B ATF7IP ATG10 ATG16L2 ATP11C ATP13A3 ATP1B3 ATP6V0A2 ATP6V1A ATP8A1 ATP9B ATR ATRN ATRX ATXN10 ATXN2 ATXN7 AUTS2 AVEN AZIN1 B3GNT7 B4GALNT3 B4GALT5 B4GALT6 BABAM2 BARD1 BAX BBLN BBX BCAR3 BCAS3 BCKDHB BCL2 BCLAF3 BCO2 BCR BDH1 BGLAP BIN2 BIRC6 BKGD BLM BLTP1 BLZF1 BORCS5 BORCS7 BRAF BRCC3 BRD10 BRD3 BRI3BP BRIP1 BST2 BTBD9 BTN3A1 BUB1 BUD13 C16orf54 C1QTNF6 C1orf159 C1orf162 C1orf35 C21orf91 C2CD5 C4orf33 C9orf78 CABIN1 CABLES1 CACFD1 CALCOCO1 CAMK2D CAMK2G CAPS2 CARD16 CARD19 CASD1 CASK CASP2 CASP3 CASP8 CASS4 CAST CATSPER1 CATSPERB CBFB CBL CBX4 CC2D1A CCAR2 CCDC138 CCDC14 CCDC141 CCDC146 CCDC7 CCDC73 CCDC91 CCL23 CCL28 CCL8 CCND3 CCNH CCNT1 CCP110 CCR1 CCSER2 CCZ1 CCZ1B CD164 CD37 CD38 CD47 CD48 CD52 CD58 CD7 CD96 CDA CDC27 CDC37L1 CDC42SE2 CDCA8 CDHR1 CDIN1 CDK1 CDK17 CDK19 CDK5RAP1 CDK5RAP2 CDK6 CDK8 CDKAL1 CDKN1C CDKN2A CDYL CEACAM21 CELF2 CEMIP2 CENPE CENPF CENPK CENPM CENPP CEP152 CEP192 CEP295 CEP350 CEP43 CEP70 CEP83 CEP85L CFAP210 CFH CHAC2 CHAMP1 CHCHD4 CHKA CHM CHRNA5 CIT CKAP5 CLASP1 CLASP2 CLDND1 CLEC12A CLEC12B CLEC16A CLEC2D CLNK CLOCK CLSPN CLSTN2 CLSTN3 CLU CLYBL CMAS CMC1 CMPK2 CMTM1 CMTM8 CNN2 CNNM2 CNOT10 CNOT6L CNR1 CNTLN CNTRL COG2 COG5 COG6 COL14A1 COLQ COP1 CORO1A COX8A CPA1 CPB1 CPNE3 CPOX CPQ CPSF6 CRACR2B CRIM1 CRIP1 CRLS1 CRMP1 CRYBG1 CRYBG2 CRYGN CRYL1 CRYZ CSNK1G1 CSTF3 CTDSPL CTSA CTSZ CUL1 CWC27 CXXC1 CYB5B CYFIP2 CYP3A5 CYP51A1 CYRIA CYRIB CYTH1 CYTH2 CYTH4 DAB1 DAPP1 DCAF6 DCLRE1C DCPH1 DCUN1D2 DDA1 DDHD1 DDX10 DDX19B DDX60 DDX60L DENND10 DENND1B DENND4A DENND4B DENND6B DEPDC5 DEPP1 DGCR8 DGKD DGKE DHCR24 DHCR7 DHFR DHRS1 DHX36 DIAPH1 DIAPH3 DIP2A DIRAS2 DIS3L2 DISC1 DLAT DLG1 DLGAP5 DNAH14 DNAJB14 DNAJC24 DOCK10 DOCK11 DOCK8 DOCK9 DOP1A DOP1B DPF3 DPY19L1 DPYD DROSHA DTNB DTX3L DUSP11 DUSP4 DYM DZIP3 EBP EEIG2 EFCAB14 EFL1 EFR3A EIF2AK2 EIF5AL1 ELAPOR2 ELF4 ELMO1 ELMOD2 ELP4 ELP5 EMB EML4 ENOX2 ENPP6 EOMES EPHB3 EPS15 EPSTI1 EPYC ERAP2 ERC1 EREG ERG28 ERN1 ERP27 ESCO1 ESYT2 ETFA ETNK1 ETS2 ETV3 EVI2A EVI2B EXOC6 EXOSC9 FADS3 FAF1 FAM117A FAM117B FAM120B FAM13B FAM149B1 FAM169A FAM193A FAM199X FAM217B FAM91A1 FANCC FANCI FAR2 FBN2 FBXL17 FBXL6 FBXO10 FBXO34 FBXO38 FBXO4 FBXO42 FBXO45 FBXO6 FBXO7 FBXO9 FBXW4 FBXW8 FCHSD2 FDFT1 FECH FER FERMT3 FGD4 FHIT FIG4 FKBP15 FKBP5 FLACC1 FLI1 FLVCR1 FMNL1 FMNL2 FNDC3A FOCAD FOXN3 FRMD4B FSD1 FSD1L FUT8 FXYD1 FYB1 FYRD1 G3BP2 G6PD GAB3 GALC GALNT1 GALNT10 GALNT11 GALNT3 GALNT6 GALNT7 GAN GBP3 GEMIN7 GEN1 GFPT1 GIT2 GK GK5 GLG1 GLIPR2 GLMN GMCL1 GMDS GMPS GNAQ GNS GOLGA8M GOLGA8O GOLGA8R GOLIM4 GPALPP1 GPATCH2 GPD1L GPHN GPHRA GPHRB GPR155 GPR171 GPR174 GPR18 GPR180 GPR65 GPR68 GPRIN3 GPSM3 GSKIP GSR GTF2H2 GTF2IRD2B GXYLT1 GYG1 GYPE GZMH GZMM H1-2 HACD1 HACD2 HACE1 HBEGF HCLS1 HCST HDAC8 HDAC9 HDHD3 HEATR3 HECTD1 HECTD4 HEG1 HELB HELLS HELZ2 HERC1 HERC3 HERC5 HERC6 HERPUD2 HEXD HIBCH HIP1 HIPK1 HIRA HIVEP1 HIVEP3 HKDC1 HLCS HMBOX1 HMGA1 HMGB2 HMGCR HNRNPLL HOMER2 HPRT1 HS2ST1 HS6ST2 HS6ST3 HSD11B1 HSD17B11 HSH2D HSPA4 HSPBAP1 HYCC1 IARS1 ICE2 IDI1 IFI16 IFI27 IFI27L1 IFI35 IFI44 IFI44L IFI6 IFIH1 IFIT1 IFT80 IGFBP1 IGFBP3 IGFBPL1 IKZF2 IKZF3 IL17RA IL1R2 IL21R IL27RA IL2RA IL33R ILDR2 ILRUN IMMT IMPDH1 ING1 INIP INPP4A INPP5B INSIG1 INSIG2 INVS IPO11 IPPK IQCB1 IQCJ-SCHIP1 IQGAP1 IQGAP2 IRAG2 IRAK4 IRF2BPL IRF7 IRF9 ISG15 ISG20 ITCH ITFG1 ITGA1 ITGA3 ITGA4 ITGAD ITGAL ITGAM ITGB3BP ITK ITPR3 JAK2 JAKMIP2 JKAMP JPT1 KANSL1 KAT2B KCND2 KCNMA1 KCNQ5 KCTD2 KCTD20 KDM4C KIAA1328 KIAA1549 KIAA1958 KIF11 KIF18A KIF21A KIF21B KIFAP3 KIFC1 KLF12 KLHDC4 KLHL12 KLHL23 KLHL24 KLHL5 KLRB1 KLRC1 KLRC2 KLRC3 KLRC4 KLRF2 KLRK1 KNL1 KNTC1 KPNA1 KPNA5 KRAS KRI1 KRT23 KRT81 KRT86 KYAT3 L3MBTL4 LASP1 LASP1NB LAT LAT2 LCLAT1 LCORL LCP1 LCP2 LDLR LEF1 LEMD3 LFNG LGR4 LHFPL5 LIG1 LIME1 LIMK1 LIN52 LINS1 LMBR1 LMBRD2 LMNB1 LMO4 LMO7 LNPEP LNX2 LPAR3 LPCAT4 LPIN1 LPIN2 LPXN LRBA LRCH1 LRCH3 LRMDA LRP8 LRRC1 LRRC15 LRRC28 LRRC37A2 LRRC8B LRRC8C LRRC8D LRRFIP1 LSM6 LTB4R LTC4S LY6E LY75 LYN LYPD2 LYPLA2 LYZ MALT1 MAML3 MAN1A1 MANBA MAOA MAP2K4 MAP2K5 MAP3K1 MAP3K21 MAP4 MAP4K3 MAP9 MAPK14 MAPK8 MAPKBP1 MAPRE2 MATK MBD5 MBNL1 MBNL3 MBP MCM3 MCM6 MCM8 MCM9 MCPH1 MCTP2 MDFIC ME1 ME2 MEAF6 MED14 MEF2A MEGF9 MEMO1 MEST METTL14 METTL25 METTL27 MFAP4 MFSD6 MFSD8 MGAT4A MGAT5 MGST2 MICAL3 MICU1 MICU2 MIER3 MINDY2 MKI67 MLKL MLLT10 MMP11 MMP24OS MMP9 MMS22L MNAT1 MOCS2 MON1B MOSMO MOSPD2 MOV10 MPHOSPH9 MPP7 MRE11 MRPL1 MSH2 MSH3 MSL2 MSMO1 MTA3 MTFP1 MTM1 MTMR1 MTMR10 MTMR12 MTPAP MTSS1 MVD MX1 MYBL1 MYCBP2 MYL12A MYO18B MYO1F MYO1G N4BP2 N4BP2L1 N4BP2L2 NAA16 NAA35 NAA40 NAB1 NAPB NARS2 NAV2 NBEAL2 NBPF10 NBPF14 NCALD NCAPD2 NCAPG2 NCAPH NCF1 NCOA1 NCOA2 NCOA3 NCSTN NDEL1 NDUFB3 NECTIN3 NEK6 NEK7 NFASC NFATC2 NFATC3 NFE2L2 NFXL1 NGLY1 NHEJ1 NHLRC3 NIBAN1 NID2 NIPBL NKD1 NLK NLRC3 NLRP2 NME7 NMI NMUR1 NOL4L NOM1 NOMO1 NOS1AP NOTCH2 NPHP4 NPIPB12 NR3C1 NSD2 NSMCE2 NT5C NT5C3A NT5DC1 NUDCD3 NUDT16 NUDT19 NUDT3 NUDT8 NUF2 NUP133 NUP155 NUP160 NUP210 NUP43 NUP50 NXPE3 OAS1 OAS2 OAS3 OBI1 OCEL1 ODF2L OGA OGN OLR1 OR2Z1 ORAI2 ORC6 ORMDL2 ORMDL3 OSBPL3 OSM OXCT1 OXNAD1 OXR1 PABIR2 PABIR3 PABPN1 PACS1 PACSIN2 PAG1 PALM2AKAP2 PANK3 PAPOLG PAQR6 PARN PARP1 PARP10 PARP12 PARP14 PARP15 PARP4 PARP8 PARP9 PARPBP PARVB PARVG PATJ PBX3 PCBD1 PCBP3 PCDH20 PCED1B PCLAF PCM1 PCMTD1 PCNA PCNX1 PCNX4 PCSK7 PDCD6IP PDE4B PDE7A PDK3 PDLIM5 PDPR PDS5A PDS5B PDSS1 PDSS2 PDZK1IP1 PEAK1 PECAM1 PER3 PEX1 PEX14 PFDN6 PFN1 PGRMC2 PHACTR4 PHF14 PHF20 PHF20L1 PHF21A PHF6 PHIP PHKA2 PHKB PHLPP1 PHTF1 PHTF2 PI4K2B PI4KA PIAS1 PIAS2 PIBF1 PICALM PIGB PIGU PIK3AP1 PIK3CB PIK3R5 PIKFYVE PIM1 PIP4K2A PKD2 PKP4 PLAAT2 PLAAT4 PLAUR PLCB1 PLCB2 PLCH2 PLCL2 PLD1 PLD6 PLEK PLEKHA2 PLIN1 PLP2 PLPP3 PLSCR1 PLXNC1 PML PNPT1 POC1B POC5 PODNL1 POLA1 POLE POLE4 POLR2J POLR2J3 POLR2K POLR3GL POLR3K POT1 POU2F1 PPA2 PPDPF PPFIBP1 PPIG PPM1B PPM1G PPM1K PPP1R12B PPP1R13B PPP1R18 PPP1R21 PPP1R2C PPP2R2B PPP2R5A PPP2R5C PPP3CA PRDM2 PRDM8 PREX1 PRIM2 PRIMPOL PRKACB PRKAR1B PRKAR2A PRKAR2B PRKCH PRKD2 PRKD3 PRKX PRL PRMT2 PRMT3 PRMT7 PRMT9 PRORP PROSER2 PRR15 PRRG4 PRSS3 PRXL2A PSENEN PSIP1 PTBP3 PTDSS1 PTPN1 PTPN18 PTPN22 PTPN4 PTPRC PTPRK PTTG1 PUDP PUS7L PXYLP1 PYM1 QSER1 QSOX1 QTMAN RAB11FIP1 RAB18 RAB1B RAB27A RAB28 RAB3GAP2 RAB3IP RABEP1 RABGAP1 RABGAP1L RABL2A RAC2 RAD51AP1 RAD51B RALGAPA1 RANBP17 RANBP2 RANGRF RAP1GDS1 RAPGEF6 RASA1 RASA2 RASGEF1B RASGRF2 RASGRP2 RASGRP3 RASSF3 RASSF7 RASSF8 RBL1 RBM26 RBM41 RBP1 RBP4 RCOR1 RCOR3 RCSD1 REC8 RECQL RELCH REN RFX3 RFX7 RGCC RGS13 RGS9 RIC1 RICTOR RIN3 RIOK2 RIPOR2 RNASE6 RNF115 RNF126 RNF13 RNF138 RNF157 RNF19A RNF213 RNF31 RNF38 RNPEPL1 RP9 RPAP3 RPGR RPL36AL RPRD1A RPS6KA3 RPS6KA5 RPS6KC1 RRAS2 RRP7A RSAD2 RSBN1L RTTN RUNX2 S100A1 S100B S100PBP SAMD9 SAMD9L SAMHD1 SAMSN1 SASH3 SASS6 SATB1 SBF2 SC5D SCAF11 SCAI SCAPER SCFD2 SCLT1 SCMH1 SCML4 SCUBE1 SCYL3 SDAD1 SDCCAG8 SEC22A SEC23B SEC24B SEL1L3 SELENOI SELPLG SEMA3A SEMA3B SEMA3C SENP7 SEPTIN6 SEPTIN7 SERGEF SERPINA3 SERPINE1 SESN1 SETBP1 SETD2 SETD5 SFI1 SFMBT1 SFMBT2 SFT2D1 SFXN1 SGMS1 SH2D3A SH2D3C SHISAL2A SHLD2 SHQ1 SIDT1 SIGLEC14 SIGLEC7 SIK2 SIK3 SIPA1L1 SKAP1 SKAP2 SLBP SLC12A6 SLC12A8 SLC14A1 SLC15A4 SLC16A10 SLC19A2 SLC1A2 SLC1A5 SLC20A2 SLC22A15 SLC25A40 SLC25A43 SLC25A45 SLC27A2 SLC2A12 SLC2A13 SLC33A1 SLC35D1 SLC35F2 SLC35F5 SLC35F6 SLC37A1 SLC38A9 SLC39A10 SLC39A11 SLC44A1 SLC4A7 SLC71A1 SLCO3A1 SLCO4C1 SLF1 SLFN11 SLFN12L SLFN13 SLFN5 SLK SLX4IP SMAP2 SMARCA2 SMARCAD1 SMARCD1 SMC1A SMC4 SMC6 SMCHD1 SMIM24 SMOX SMURF2 SMYD3 SNRK SNRNP25 SNTB1 SNX14 SOCS7 SOS1 SP100 SP110 SP3 SPAG1 SPAST SPATS2L SPDYA SPDYE2 SPECC1 SPECC1L SPIDR SPIRE1 SPN SPOP SQLE SRBD1 SREBF2 SRGAP2 SRGAP2B SRGAP2C SSBP2 SSH2 ST3GAL3 ST6GALNAC3 STAM STAM2 STAP1 STARD4 STARD9 STAT4 STAU2 STIM1 STIM2 STK10 STK17B STK32C STK38 STK38L STK39 STK4 STMN1 STOX2 STRBP STRN STX16 STX2 STX3 STXBP4 STXBP5 STYK1 SUCLG2 SUGP2 SUPT20H SUPT3H SUSD3 SUSD6 SYAP1 SYNDIG1 SYNE3 SYNGR2 SYNRG TACC1 TADA2A TAF15 TAF1B TAF3 TAGAP TAGLN2 TANC2 TARBP1 TARS3 TASOR TASOR2 TBC1D1 TBC1D10A TBC1D14 TBC1D31 TBC1D5 TBCD TBCK TBL1XR1 TC2N TCF12 TCHP TDRD3 TDRD7 TEN1 TENT2 TENT4B TES TESC TESK2 TET2 TFB1M TFCP2 TFDP1 THEM4 THEM6 THEMIS THSD7A THUMPD2 THY1 TIMELESS TLE1 TLK1 TM4SF1 TM6SF1 TMEM131 TMEM131L TMEM14A TMEM156 TMEM161B TMEM163 TMEM164 TMEM184C TMEM191B TMEM238 TMEM260 TMEM267 TMEM41B TMEM62 TMTC4 TMUB1 TNFRSF10A TNFRSF18 TNFRSF1B TNFRSF21 TNFRSF4 TNFSF11 TNFSF12 TNFSF13B TNFSF14 TNK2 TNKS2 TOM1L2 TOX TPD52 TPGS2 TPK1 TRAF3IP3 TRAK1 TRANK1 TRAPPC12 TRAPPC13 TRAPPC2 TRAPPC6B TRERF1 TRIM14 TRIM21 TRIM22 TRIM24 TRIM25 TRIM33 TRIM59 TRIM66 TRMT6 TRPS1 TSC22D3 TSEN15 TSHZ1 TSNARE1 TSPAN14 TSPAN2 TSPAN32 TSPAN5 TSPO TSTD1 TTBK2 TTC13 TTC14 TTC17 TTC27 TTC39B TTF2 TTLL5 TTN TUBGCP3 TXNDC16 TYROBP TYW3 UBA3 UBA6 UBAC2 UBAP2 UBASH3A UBE2C UBE2J1 UBE2K UBE2O UBE2T UBE3C UBLCP1 UBR1 UBR2 UBXN2B UHRF2 UMAD1 UQCC2 USP1 USP15 USP18 USP25 USP28 USP34 USP36 USP37 USPL1 UTRN UXS1 VAMP4 VAMP8 VAV3 VDR VPS13B VPS13C VPS37B VPS41 VPS45 VPS50 VPS8 VRK1 VRK2 VTI1A VTN VWA8 WAS WASHC1 WBP1L WDFY1 WDFY2 WDHD1 WDR35 WDR7 WDR76 WDSUB1 WIPF3 WNT4 WNT6 WWP1 XAF1 XKR6 XPNPEP1 XPO6 XRCC4 XRN1 XXYLT1 XYLT1 YAF2 YBEY YEATS2 YES1 YTHDC2 ZAP70 ZBP1 ZBTB24 ZBTB44 ZC3HAV1 ZCCHC7 ZDBF2 ZDHHC12 ZDHHC2 ZDHHC21 ZFAND4 ZGRF1 ZMAT3 ZMYM2 ZMYND11 ZNF124 ZNF141 ZNF148 ZNF224 ZNF276 ZNF398 ZNF407 ZNF438 ZNF44 ZNF518A ZNF609 ZNF638 ZNF644 ZNF683 ZNF700 ZNF714 ZNF718 ZNF749 ZNF770 ZNF782 ZNF800 ZNF81 ZNG1A ZNHIT6 ZRSR2 ZWINT ZZEF1

Column: CTM2-15-e70541-s008.xlsx-dNK_AMA_vs_CTR_diff_Up_Gene-GeneName
Genes (328): ABCA1 ABR ADAMTS9 ADGRB3 ADGRL3 ADRA2C ALDH1A3 ANGPTL1 ANGPTL2 ANKRD30A ANXA2 ANXA5 AOX1 APCDD1 APLP2 APOD APOE ARF4 ARG2 ASGR2 ATAD3B B4GALNT1 BACE2 BCAS1 BCAT1 BEX3 BRI3 BTBD3 C11orf96 C1R C1S CACNB2 CARD10 CATSPERZ CAV1 CCDC80 CCL3L1 CCL4 CCL4L2 CCN3 CD3D CEBPD CFD CGA CHODL CHRDL1 CLEC11A CLIC3 CLK1 CNN3 COL15A1 COL1A1 COL1A2 COL23A1 COL3A1 COL4A1 COL4A2 COL6A1 COL6A2 COL6A3 COLGALT2 CSH1 CST3 CTTNBP2 CUX1 CXCL1 CXCL12 CXCL8 CYP1B1 CYP26A1 CYP4B1 DDX3X DDX5 DMKN DNM3 DOK6 DSTN DTX4 EBF1 EEF1A1 EEF1B2 EEF1G EEF2 EGR1 EIF4A1 EIF5 EMID1 EMILIN2 ENC1 ENO2 EPHA4 FBLIM1 FBLN1 FBLN2 FGF10 FGF7 FMOD FN1 FOXO1 FSTL1 FTL GALNT13 GAPDHS GASK1B GLIS3 GNG4 GOLGA8B GPBAR1 GPR153 GSN GZMA GZMK HBB HIC1 HILPDA HLA-DRB5 HSPB1 HSPG2 ID4 IER5 IFITM1 IFITM2 IFITM3 IFRD1 IGFBP2 IGFBP4 IGFBP5 IGFBP6 IGFBP7 IL10RA IL15 IL1R1 IL32 ISM2 ITGB8 JUN KANK2 KCNK1 KIT KLRF1 KRT19 LAIR2 LAMA2 LAMB1 LDHA LGALS3 LGALS3BP LILRB1 LIPG LMCD1 LRRC23 LRRC75A LY6K LZTS1 MAGI1 MALRD1 MAMDC2 MAP1LC3B MCC MEDAG MFAP5 MGP MLPH MRFAP1 MRPL18 MT-ATP8 MT-CO3 MT-ND4L MYL9 MYLIP NACA NAPRT NDN NFKBIA NFKBIZ NKAIN3 NLGN1 NLGN4X NME2 NME4 NOCT NOP53 NOTUM NPIPB11 NT5C3B NXN PAK3 PARK7 PBX1 PBX4 PCOLCE PDE8B PDGFRB PDZRN3 PILRA PKDCC PLAC9 PLEKHA5 PLIN2 PLPPR3 POLR1F PPIC PPP1R10 PPP1R14B PRDX5 PRG2 PRICKLE2 PRKG1 PROCR PRSS23 PRSS57 PTCH1 PTGDS PTMS PTN PTPN14 PXDN RAB13 RAB34 RAB7A RAB7B RACK1 RAMP1 RASSF2 RASSF4 RBMX RDH12 RND3 RNH1 RPL10 RPL10A RPL12 RPL13A RPL15 RPL18A RPL23A RPL3 RPL31 RPL37A RPL4 RPL5 RPL6 RPL7 RPL7A RPL9 RPLP0 RPS17 RPS18 RPS2 RPS20 RPS27 RPS29 RPS3 RPS4X RPS5 RPS6 RPS9 RRAD S100A16 S100A4 S100A6 S100A9 SAMD12 SASH1 SCARA5 SCD5 SCGB1D2 SCGB1D4 SCGB2A1 SDK1 SEMA5A SERPINB1 SERPINF1 SERPINH1 SFRP2 SFRP4 SH3D19 SH3PXD2A SH3PXD2B SLC16A1 SLC25A6 SOCS3 SOD2 SOX5 SPARC SPARCL1 SPON2 SPP1 SPRED2 SQSTM1 SRPX2 STARD13 STAT3 SULF2 SYNPO2 TCEAL4 TCEAL9 TCF7 TEX14 TG TGFBI TGFBR3 TGM2 THBS2 THSD4 TIMP1 TIMP3 TMEM147 TMEM196 TNFAIP3 TNXB TOX2 TPM2 TPT1 TRAF1 TRPC4 TSHZ2 TSPAN18 TSPAN3 TUBB3 TULP2 TWIST2 TXN VCAN VGLL3 VIM ZFP57 ZNF844
